Gene lists read by software from the paper's tables and supplementary files (Rummagene). Names were converted to human gene symbols, whatever the organism studied; row order is not kept.

Genes (249): IDH1, NFS1, AKR1C3, NUPR1, KIF20A, ALOX12, LAMP2, CAMKK2, TFAM, PEX3, NCOA4, PRKAA1, SLC11A2, CA9, YTHDC2, TMBIM4, CHAC1, ATP5MC3, VCP, MTDH, BCAT2, PDK4, TAFAZZIN, ADAM23, HIF1A, MAPK1, PRKCA, PIEZO1, PANX1, ATM, RPL8, PML, DHODH, EMC2, PTPN18, GSTM1, YAP1, GCLC, CP, SAT1, CDH1, DLD, CDO1, TRIM26, ZEB1, CCDC6, POR, CDKN2A, FTMT, IDH2, RNF113A, ALOX5, ACO1, ACSL1, ATF4, ALOX12B, CYGB, FADS1, SMG9, PTPN6, TNFAIP3, MTF1, HSPB1, KDM6B, MAPK3, VDAC2, SNCA, SRSF9, HDDC3, MPC1, HMOX1, HSF1, KLF2, OTUB1, ABCC5, STAT3, MEF2C, CISD2, MDM4, SLC39A7, CBS, ACSL4, MGST1, GJA1, SIAH2, KEAP1, TFRC, RBMS1, PRDX6, PHKG2, TP63, AKR1C1, CLTRN, RRM2, GSTZ1, NEDD4, CISD1, SOCS1, IL6, FXN, BAP1, KDM4A, PTGS2, SIRT6, ARF6, BRD4, GPX4, ATF3, GALNT14, G6PD, FADS2, CHMP6, PARK7, CGAS, ATF2, FABP4, DPP4, STK11, MAPK8, PEX10, TP53, SLC16A1, NFE2L2, SCD, CD82, FTL, SQSTM1, FAR1, FBXW7, KDM3B, FTH1, HELLS, KDM5A, NOX4, SLC25A28, TRIB2, ZFP36, ETV4, PIR, ALOX15B, GDF15, PGD, DNAJB6, AIFM2, SESN2, IREB2, AKR1C2, PEBP1, NEDD4L, MYB, TSC1, BMAL1, GOT1, WWTR1, PEX2, EZH2, IL1B, CARS1, IFNG, CHMP5, TFAP2A, CDKN1A, ELAVL1, TYRO3, ANO6, TLR4, MYCN, CIRBP, USP35, MIB1, YY1AP1, PEX12, PLA2G6, MT1G, PDSS2, SUV39H1, BECN1, RARRES2, HMGB1, FZD7, TF, KLHDC3, MIOX, CS, HSPA5, SIRT3, CD44, LCN2, ACVR1B, PAQR3, COPZ1, CPEB1, DECR1, SRC, ACSF2, ALOXE3, SIRT1, LIFR, GLRX5, BEX1, ABCC1, TRIM46, MDM2, PEDS1, MUC1, EGLN2, TGFBR1, METTL14, DDR2, PPARA, SREBF1, ECH1, PANX2, LONP1, ACSL3, NF2, SLC1A5, MICU1, AGPS, ATG7, CISD3, CAV1, KDM5C, ALOX15, SOX2, FH, NQO1, CDC25A, STING1, ATG5, SLC7A11, GSK3B, HCAR1, PRKAA2, QSOX1, USP11, ISCU, SMPD1, BRD7, AR, SREBF2, GCH1, SLC40A1, ABHD12, ELOVL5, CYB5R1, RB1, EGFR, PROM2
Column: 41598_2025_97045_MOESM2_ESM.xlsx-FRGs-Gene

Genes (195): TSPAN6, TAOK3, TFPI2, TACSTD2, HOMER2, JUNB, ACADSB, RNF103, MYBPC1, HES1, SFRP1, SGSH, NPR3, CCN1, LUM, SLC7A7, FAM13B, IL20RA, SFRP4, UBAC1, ARFGAP3, PTGDS, CNPY3, QDPR, TFF1, HBB, FEV, CFB, LSAMP, FMOD, MAFF, RFPL2, ACSL1, SLC44A4, PCDH12, KLF4, IL1R1, DACH1, DEFA1, HPN, SERPINF1, FUCA1, CALR, CYP39A1, GMPPB, SLC45A2, SPARC, STC2, IQGAP2, GDF15, ZFP36, RAB3B, CHP1, COL6A3, SLC7A1, PACSIN2, ALDH1A3, AKR1C3, TNFRSF25, ACAA1, NDRG3, B3GAT1, GABRP, PDIA5, KIF15, WNT11, CORO1C, TEX264, CAMKK2, ALOX15B, CHMP2A, TECR, FHL2, GMPR, WNT5B, BACE2, TNFSF10, LPAR6, GHR, PPIC, PSCA, SEC14L2, PCCA, EPHX2, NT5C2, SIX1, CTSO, EHF, GTF3C1, KCNN4, SPINT1, FMO5, RAI14, CCK, COL1A1, GOLGA5, ADAM2, CXCL14, GOLM1, CD38, MAGEA6, PGC, PTPRN2, DDAH1, EGR2, LAMP2, LCN2, ANK3, SLC43A1, KRT14, APOF, SH3BP4, MMP10, MMD, FZD4, HBA1, GMDS, IGF1R, ABCC5, SLC35F2, HSPB8, ALDH6A1, IGF2R, IFI44L, GCNT1, CCN3, BCAS1, ENTPD5, GNE, F3, PTPN13, MPPED2, ZNF226, EIF5, CHN1, REPS2, STK38, SLC15A2, CACNA2D2, PRPF8, OR51E2, KLK3, CYTH2, CTBS, LAMP5, PRIM2, MYO5C, ANPEP, UAP1, PTH1R, ABAT, HTRA1, LGALS1, PDE4B, SPDEF, COL3A1, SLC26A2, GSTT1, DNASE2B, CSRP1, SLC35A1, JUN, GADD45B, RNASE4, PRPF3, TOPBP1, RAB27A, HOXB7, IRX4, TADA3, COCH, LAMB1, MGST2, GJB1, KIF13B, SSR4, NEDD9, TOM1L1, SLC26A4, POLQ, RDH16, BIK, PPP1R10, CD151, SNX6, CXCL2, PLS3, PDSS2, TARDBP, CCN2, IFI27, AVEN, SLC6A14, THBS4, DAP
Column: 41598_2025_97045_MOESM3_ESM.xlsx-DEGs_between_HSPC_and_CRPC-Tag

Paper: PMC12217955
